Paper: PMC8829069
Source: Rummagene, which extracts columns of genes from supplementary tables. Genes are given as human symbols even where the study used another organism, and not in the table's order.

Column: Table2.XLSX-GSE39582_sample-cit_molecularsubtype
Caption: Click here for additional data file
Genes (5): C3, C6, C4A, C5, C2
